Paper: PMC7405621
Gene lists read by software from the paper's tables and supplementary files (Rummagene). Names were converted to human gene symbols, whatever the organism studied; row order is not kept.

Column: iovs-61-5-2_s004.xlsx-Table_S2-Unnamed_1
Caption: reverse transcribed using 1 to 10 ng total RNA, sequence-specific TaqMan miRNA RT primers (**Supplementary Table S1**)  Supplement 4
Genes (7): NSDHL, EBP, DHCR7, GPER1, PFN2, ACSS2, ACAT2

Column: iovs-61-5-2_s004.xlsx-Table_S3-Unnamed_1
Caption: reverse transcribed using 1 to 10 ng total RNA, sequence-specific TaqMan miRNA RT primers (**Supplementary Table S1**)  Supplement 4
Genes (215): SC5D, TNS2, ATP8A1, TAMALIN, ZNF641, MYC, ULK4, CALHM2, ZNF438, TRIAP1, TSSK2, RBM3, LIPG, ACY1, MTSS1, DDX39A, CAMKK1, TCN2, LAMA3, FHL2, ENOX1, AJUBA, FBXO4, DUSP5, NTAN1, DHCR7, ZNF439, SPATA18, NDUFAF5, PCSK5, ZFP28, ZNF425, PARP8, SMIM10L2B, MAML3, DNAI4, SGCA, IMMP1L, UBE2C, MRPL27, GPER1, SLC5A3, AHCYL2, DYNLT4, SURF2, TMEM97, RAD51C, DGKI, LRRC37B, LYRM9, RND3, TRO, GNA14, SRXN1, TRIM39, CKMT2, H2AC20, DONSON, TBX2, KIF22, SNCA, CCNA2, ID2, NSDHL, RECQL4, UCP2, RIN1, HGF, ZNF324B, SEC61A2, POGLUT2, MYO1D, HACD2, SLC7A11, L3HYPDH, TMEM91, H1-4, TRMU, ALKBH4, CLCN2, FLVCR1, TATDN3, PGGHG, SLC38A2, CCDC142, RPS6KA5, LTB4R2, AP3M2, POMT2, TMEM171, TEFM, CXCL8, ARHGAP19, SNTA1, OSGIN1, CEP295NL, PICK1, AGAP9, ABCA5, PCSK9, RBM43, TMEM62, PPFIA4, GMIP, MNMIP1, PRKAA2, IER3, PIK3R3, INPP1, ITGA10, POU2F2, TUBD1, DHRS1, RNF139, SRRD, FASTK, DNAH14, DNAJC6, RANBP3L, PIDD1, TUBGCP5, ZFHX2, DOK3, ARRDC4, ACSS2, HK2, LEMD3, NME6, TAF11, MCPH1, DIAPH3, SLC2A6, MRPL33, SLC25A26, TRIM62, TYMS, PFN2, TMEM187, SV2A, CRYL1, H2AC4, GPR153, KITLG, RCC1, AMD1, DOK7, SLC40A1, AKTIP, ZCCHC8, ZNF395, PLPP4, ASPH, CIRBP, MAFB, RAB3IP, ATXN7L2, SAT1, ACAT2, NUP35, ADPRM, CCDC191, PTTG1, GEMIN2, TMEM81, ISG20L2, PHTF1, LBHD1, DIPK1B, ZBTB25, MRM3, ZNHIT2, GPHRA, CNTRL, MARCKSL1, TPK1, EBP, RASD1, PCDH10, SNAI3, JPT1, GLIPR1, PNPLA3, CTSC, LACC1, HSPB6, IGIP, PTPRG, TXNIP, CEP83, ZNF684, OSGEP, N4BP2, RIMS1, TDRP, CCDC61, DRAM1, PPT2, PLS1, MFAP3L, BTBD19, RWDD2B, PURG, NHEJ1, ABHD11, TMEM25, DENND6B, BAX, LURAP1L, H4C5, ST3GAL1, DACT1, ZNF48, CADM4, CADM1, ZWILCH

Column: iovs-61-5-2.nxml--Gene_Symbol
Caption: as being differentially expressed (an absolute FC > 2, P > 0.05) (Fig. 5A; **Table 7**)  Expression of Seven Stretch-Responsive Protein-Coding Genes Examined with ddPCRGene SymbolACAT2ACSS2DHCR7EBPNSDHLGPER1PFN2
Genes (23): CADM4, CXCL8, H4C5, TPK1, MYC, ID2, MAFB, SGCA, DUSP5, ASPH, PPT2, TAMALIN, PURG, HK2, PFN2, KITLG, ATP8A1, TNS2, RPS6KA5, SLC7A11, PCSK5, LYRM9, CEP83
